Paper: PMC6423652
Gene lists read by software from the paper's tables and supplementary files (Rummagene). Names were converted to human gene symbols, whatever the organism studied; row order is not kept.

Column: mmr-19-04-2649.nxml--DC
Caption: and BCL2L11 with the highest degrees in the miRNA-lncRNA-mRNA interaction network are summarized in **Table VI**  Top 10 nodes with highest degrees in the miRNA-lncRNA-mRNA interaction networkSymbolFOSJUNBCL2L11ACACASTK39SLC38A2CDK16GFPT2PTHLHRPS6KA2
Genes (15): ACACA ACTA1 ACTA2 CCNB1 CDK1 CTNNB1 CXCL8 DCN DECR1 EHHADH ENO3 FOS GART JUN MAPK3

Column: mmr-19-04-2649.nxml--CC
Genes (15): ACACA ACTA1 AR CDK1 CTNNB1 CXCL8 DCN DECR1 ENO3 FOS GART JUN MAPK3 MBP RTN4IP1

Column: mmr-19-04-2649.nxml--Unnamed_4
Genes (10): ACACA BCL2L11 CDK16 FOS GFPT2 JUN PTHLH RPS6KA2 SLC38A2 STK39
